Source: Rummagene, which extracts columns of genes from supplementary tables. Genes are given as human symbols even where the study used another organism, and not in the table's order.

Genes (5): CYP1A1, NAT2, XPC, XRCC3, ERCC1
Column: 12032_2014_72_MOESM8_ESM.docx-0-Gene; 12032_2014_72_MOESM8_ESM.docx-1-Gene; 12032_2014_72_MOESM8_ESM.docx-2-Gene; 12032_2014_72_MOESM18_ESM.docx-0-Gene; 12032_2014_72_MOESM18_ESM.docx-1-Gene; and 22 more
Caption: Supplementary material 8 (DOCX 22 kb)

Paper: PMC4079939
